Source: Rummagene, which extracts columns of genes from supplementary tables. Genes are given as human symbols even where the study used another organism, and not in the table's order.

Genes (10): ACP5, AFM, BMP6, C3, CTF1, CXCL16, HGF, LIF, MBTPS1, SOST
Column: v1.xml-Table_1-Clastokines_supported_by_in_vivo_data

Paper: PMC4119859
